Source: Rummagene, which extracts columns of genes from supplementary tables. Genes are given as human symbols even where the study used another organism, and not in the table's order.

Genes (1088): A2M, ABCC11, ABCC12, ABCC5, ABL1, ACAT1, ACO2, ACOX3, ACVR1, ACVR1B, ACVR1C, ADARB2, ADCY1, ADCY5, AFG3L2, AGMO, AGO1, AGO2, AGO3, AGO4, AGPAT2, AGPAT5, AGTR1, AIFM1, AKAP1, AKT1, AKT2, AKT3, ALK, AOX1, AP3B1, AP3B2, AP3D1, AP3M1, AP3M2, AP3S1, AP3S2, APEX1, APOC3, APOD, APOE, APP, APTX, AR, ARHGAP1, ARHGDIA, ARHGDIB, ARIH2, ARL8A, ARL8B, ARPC2, ARR3, ARRB1, ARRB2, ASH2L, ATF2, ATG2A, ATG2B, ATG3, ATG4A, ATG4B, ATG4C, ATG4D, ATG7, ATG9A, ATM, ATP1A1, ATP1A2, ATP1A3, ATP1A4, ATP2A1, ATP2A3, ATP5F1A, ATP5F1B, ATP5F1E, ATP5MG, ATP5PB, ATP5PO, ATP6V0A1, ATP6V0A4, ATP6V1B1, ATP6V1B2, ATP6V1H, ATP7A, ATP7B, ATR, BAK1, BANF1, BAX, BCHE, BCL2, BDNF, BECN1, BLM, BMAL1, BMI1, BRCA1, BRCA2, BSCL2, BTRC, BUB1B, BUB3, BUD31, C1QA, CACNA1A, CALU, CANT1, CASK, CASP2, CAT, CAV1, CCDC22, CCN2, CCNA2, CCNQ, CCNT1, CCNT2, CCT4, CCT6A, CCT6B, CDC25B, CDC42, CDC6, CDCP2, CDK1, CDK5, CDK7, CDKN1A, CDKN2A, CDKN2B, CDS1, CEBPA, CEBPB, CERS2, CERS3, CERS4, CERS5, CERS6, CERT1, CETP, CFL1, CFL2, CGRRF1, CHEK1, CHEK2, CHMP6, CISD2, CLOCK, CLTC, CLU, CNGA1, CNGA2, CNGA4, CNN1, CNN2, CNOT3, CNOT6, CNOT6L, CNR1, COQ7, CORO7, COX4I1, COX4I2, COX5A, COX5B, COX6A1, COX6A2, COX6B1, COX6B2, CREB1, CREBBP, CRISP1, CRISP2, CRISP3, CRTC1, CRTC2, CRTC3, CSH2, CSHL1, CSNK1E, CTNNB1, CUL1, CYC1, CYCS, CYP2A13, CYP2A6, CYP2A7, CYP2B6, CYP2C18, CYP2C19, CYP2C8, CYP2C9, CYP2D6, CYP2E1, CYP2F1, CYP2J2, CYP2R1, CYP2S1, CYP2U1, CYP2W1, CYP3A4, CYP3A43, CYP3A5, CYP3A7, DBN1, DCAF11, DCXR, DDIT3, DDX11, DDX18, DDX51, DENND6A, DGAT1, DHCR7, DHX37, DHX9, DIS3, DLAT, DLD, DLL3, DMBX1, DMD, DNA2, DNM1L, DRGX, DSTN, DUSP16, DUSP8, E2F1, EDEM2, EED, EEF1A1, EEF1A2, EEF1E1, EEF2, EFEMP1, EGF, EGFR, EGR1, EIF2B4, EIF2B5, EIF2S2, EIF2S3, EIF3A, EIF3B, EIF3F, EIF4A1, EIF4A2, EIF4EBP1, EIF4EBP2, EIF4G1, EIF4G3, EIF5A, EIF5A2, ELAVL1, ELAVL2, ELAVL3, ELAVL4, ELN, ELOA2, EMD, EP300, EPC1, EPC2, EPHA1, EPHA10, EPHA3, EPHA4, EPHA5, EPHA6, EPHA7, EPHA8, EPHB1, EPHB2, EPHB3, EPHB4, EPHB6, EPOR, EPS8, ERBB2, ERCC1, ERCC2, ERCC3, ERCC4, ERCC5, ERCC6, ERCC8, ERN2, ERO1A, ERO1B, ESR1, EXOSC3, EXOSC5, EZH1, EZH2, EZR, FABP12, FABP3, FABP4, FABP5, FABP7, FABP9, FAS, FBP1, FBP2, FEN1, FEZ2, FGF21, FGF23, FGFR1, FIS1, FLNB, FLNC, FLT1, FN1, FOS, FOXM1, FOXO1, FOXO3, FOXO4, FXN, G6PD, GABARAP, GABARAPL1, GADD45A, GADD45B, GADD45G, GAK, GAPDH, GATA1, GATA4, GATA5, GATA6, GCK, GCLC, GCLM, GDF11, GDI1, GDI2, GH1, GHR, GHRH, GHRHR, GIPC1, GIPC2, GIPC3, GLIPR1, GNA11, GNAL, GNAO1, GNAQ, GNG11, GNG12, GNG2, GNG3, GNG4, GNG5, GNG8, GPI, GPX1, GPX4, GRAP, GRB2, GRN, GSK3A, GSK3B, GSR, GSS, GSTA4, GSTP1, GTF2F1, GTF2H2, GZF1, H2AX, H3-3A, HBP1, HCCS, HCFC2, HDAC1, HDAC2, HDAC3, HELLS, HESX1, HIC1, HIF1A, HIPK1, HIPK3, HK2, HKDC1, HMGB1, HNRNPA1, HNRNPA1L2, HNRNPA3, HNRNPD, HOOK1, HOOK2, HOOK3, HOXB7, HOXC4, HPGDS, HRAS, HSD17B14, HSF1, HSF2, HSP90AA1, HSPA1A, HSPA1B, HSPA5, HSPA8, HSPA9, HSPD1, HSPG2, HTR1B, HTRA2, HTT, HUS1, HUS1B, HYCC2, IDH1, IDH3A, IFT122, IFT140, IFT172, IFT22, IFT52, IFT57, IFT80, IFT88, IGF1, IGF1R, IGF2, IGFBP2, IGFBP3, IKBKB, IL2, IL2RG, IL6, IL7, IL7R, ILK, INS, INSR, INSRR, IRS1, IRS2, IRS4, ISCA1, ITCH, ITGB1, ITGB2, ITGB3, ITGB7, ITPR1, ITPR2, ITPR3, JAK2, JUN, JUND, KCNA3, KDM5A, KDM5B, KDM5C, KDM5D, KEAP1, KIF17, KIN, KL, KMT2E, KMT5B, KMT5C, KRABD2, KRAS, KRIT1, LARS2, LATS1, LATS2, LBR, LCTL, LDB1, LDB2, LEMD2, LEMD3, LEP, LEPR, LHX2, LHX9, LMCD1, LMNA, LMNB1, LRIG1, LRIG2, LRIG3, LRP2, LSM7, LTK, MAGOH, MAGOHB, MAIP1, MAN1A1, MAN1A2, MAN1C1, MAP2K4, MAP3K12, MAP3K13, MAP3K5, MAPK1, MAPK10, MAPK14, MAPK3, MAPK8, MAPK9, MAPT, MARS1, MAT1A, MAT2A, MAX, MCM2, MDH2, MDM2, MECR, MED1, MEIS1, MEIS2, MEIS3, MGAT5, MGRN1, MIF, MITF, MKNK1, MKNK2, MLH1, MLLT10, MLLT6, MLX, MPDZ, MRPL1, MRPL10, MRPL24, MRPL47, MRPS10, MRPS27, MRPS9, MSH2, MSN, MSRA, MSTN, MT1E, MTA1, MTA2, MTA3, MTCH1, MTCH2, MTMR3, MTMR4, MTOR, MVK, MXD1, MXI1, MYC, MZF1, NACA, NARS1, NBN, NCBP2, NCOR1, NCOR2, NDUFA10, NDUFAB1, NDUFB10, NDUFB5, NDUFB7, NDUFS1, NDUFS2, NDUFS3, NDUFS4, NDUFS8, NDUFV1, NEIL1, NF1, NFE2, NFE2L1, NFE2L2, NFE2L3, NFIA, NFIB, NFIC, NFIX, NFKB1, NFKB2, NFKBIA, NGF, NGFR, NHERF1, NNT, NOB1, NOG, NOP14, NOP2, NOP58, NOS3, NOTCH2, NOTCH3, NOTCH4, NR1H2, NR1H4, NR3C1, NRAS, NRG1, NRXN1, NRXN2, NRXN3, NUDT1, NUP205, NUP85, OGDH, OGDHL, OPA1, ORC1, PABPC1, PABPC1L, PABPC3, PABPC4, PANK1, PANK2, PANK3, PAPPA, PARL, PARP1, PARVA, PARVB, PATJ, PAWR, PCK1, PCK2, PCMT1, PCNA, PCSK2, PCYT1A, PCYT1B, PDE4A, PDE4B, PDE4C, PDE4D, PDGFB, PDGFRA, PDGFRB, PDPK1, PEX16, PEX5, PHB1, PHB2, PIGB, PIK3CA, PIK3CB, PIK3CD, PIK3CG, PIK3R1, PIN1, PIP4K2A, PLAU, PLCB4, PLCG2, PLEKHH1, PLEKHH2, PMCH, PML, POLA1, POLB, POLD1, POLG, POLR1B, POLR3C, POLRMT, POMP, PON1, POU1F1, POU2F3, POU3F1, PPARA, PPARG, PPARGC1A, PPFIA1, PPFIA2, PPFIA3, PPFIBP1, PPFIBP2, PPM1D, PPP1CA, PPP3CA, PPP3CB, PPP3CC, PPP3R1, PPP3R2, PPP4R3A, PPP4R3B, PRDM1, PRDX1, PRDX2, PRDX3, PRDX5, PRKAA1, PRKAA2, PRKAB1, PRKAB2, PRKACA, PRKACB, PRKACG, PRKAG1, PRKAG2, PRKAG3, PRKAR2A, PRKAR2B, PRKCA, PRKCD, PRKCQ, PRKD2, PRKD3, PRKDC, PRKG1, PROP1, PRPF38A, PSEN1, PTEN, PTGS2, PTK2, PTK2B, PTPN1, PTPN11, PYCR1, QARS1, RAB10, RAB5A, RAB5B, RAB5C, RAB7A, RABGGTA, RAD50, RAD51, RAD52, RALA, RALB, RANBP10, RANBP9, RARA, RARB, RARG, RB1, RBBP4, RBBP5, RBBP7, RBM15, RBM15B, RBM23, RBM39, RBPMS, RBPMS2, RC3H1, RC3H2, RCL1, RCN1, RCN3, RDX, RECQL4, RELA, RET, RFX1, RFX2, RFX3, RGN, RGS12, RGS6, RGS7, RIMS1, RIMS2, RNF157, RNF185, RNF5, RNGTT, ROCK1, ROCK2, RPA1, RPL10L, RPL19, RPL31, RPL4, RPL6, RPL9, RPS10, RPS11, RPS15, RPS18, RPS23, RPS26, RPS3, RPS5, RPS6, RPS6KB1, RPS6KB2, RPTOR, RRAS, RRAS2, RRP8, S100B, SACM1L, SAG, SBDS, SCD, SCD5, SCG5, SCO1, SCYL1, SDHB, SDHC, SETD1B, SETD5, SFT2D3, SFTPD, SGCD, SGCG, SGCZ, SGK1, SGK2, SGK3, SGPL1, SH2B1, SH3RF1, SHC1, SHC2, SHC3, SHC4, SIN3A, SIRT1, SIRT2, SIRT3, SIRT6, SIRT7, SKP1, SLC13A1, SLC13A2, SLC13A3, SLC13A5, SLC15A1, SLC15A2, SLC25A10, SLC25A14, SLC25A3, SLC25A30, SLC25A31, SLC25A32, SLC25A4, SLC25A44, SLC25A5, SLC25A6, SLC27A1, SLC27A4, SLC29A1, SLC29A2, SLC29A3, SLC36A1, SLC36A2, SLC36A3, SLC36A4, SLC66A1, SLC68A1, SLC6A4, SLC7A1, SLC7A14, SLC7A3, SLC7A4, SMG1, SMN1, SMN2, SMOC1, SNAP23, SNAP25, SNCG, SNF8, SNRPC, SNX25, SOAT1, SOAT2, SOCS2, SOD1, SP1, SPDEF, SPEN, SQSTM1, SST, SSTR3, STAT3, STAT5A, STAT5B, STK11, STK4, STUB1, STX1A, STX1B, STXBP5, STXBP5L, SUMO1, SUN1, SUPT4H1, SURF1, SYMPK, SYNJ1, SYNJ2, TAF1, TAF1L, TAGLN, TAGLN2, TAGLN3, TARS1, TARS3, TBC1D24, TBP, TBPL2, TBXAS1, TCF3, TELO2, TENT2, TERF1, TERF2, TERT, TES, TFAP2A, TFDP1, TFEB, TGFB1, TGFBR1, THRB, TKT, TKTL2, TM7SF2, TMEM135, TNF, TOP1, TOP1MT, TOP2A, TOP2B, TOP3B, TOPORS, TP53, TP53BP1, TP63, TP73, TPP2, TRDMT1, TRIM67, TRIM9, TRIR, TRIT1, TRNT1, TRPV5, TRPV6, TSC1, TSC2, TTC19, TUB, TUFM, TULP1, TULP3, TUT4, TUT7, TXN, TXNDC8, UBB, UBE2I, UBE2N, UBE2NL, UCHL1, UCHL3, UCHL5, UCKL1, UCP1, UCP2, UCP3, UFD1, UGP2, ULK1, ULK2, UNC13A, UNC13B, UNC13C, UQCRB, UQCRC2, UQCRFS1, UQCRH, UQCRQ, USP48, UTRN, VCP, VEGFA, VEPH1, VMO1, VPS16, VPS18, VPS33A, VPS36, VPS37B, VPS37C, VPS41, VRK1, VRK2, VSX1, VSX2, WASHC3, WDFY3, WDR5, WDR5B, WIPF1, WIPF2, WIPF3, WIPI1, WIPI2, WRN, WWP1, WWP2, XDH, XPA, XRCC5, XRCC6, YARS2, YWHAB, YWHAE, YWHAZ, ZFAND2B, ZKSCAN1, ZKSCAN3, ZKSCAN4, ZKSCAN5, ZKSCAN8, ZMPSTE24, ZNF101, ZNF177, ZNF18, ZNF2, ZNF202, ZNF205, ZNF213, ZNF215, ZNF224, ZNF263, ZNF274, ZNF282, ZNF3, ZNF397, ZNF398, ZNF444, ZNF446, ZNF449, ZNF496, ZNF500, ZNF514, ZNF552, ZNF554, ZNF556, ZNF557, ZNF559-ZNF177, ZNF561, ZNF574, ZNF577, ZNF584, ZNF610, ZNF620, ZNF621, ZNF622, ZNF629, ZNF641, ZNF662, ZNF669, ZNF701, ZNF75A, ZNF763, ZNF768, ZNF785, ZNF789, ZNF8, ZSCAN1, ZSCAN10, ZSCAN12, ZSCAN16, ZSCAN20, ZSCAN23, ZSCAN25, ZSCAN29, ZSCAN30, ZSCAN31, ZSCAN32
Column: ACEL-15-978-s002.xlsx-NonRedHumanLAGs-List_of_1_094_non-redundant_human_LAGs_used_in_the_analysis; ACEL-15-978-s002.xlsx-ProAndAntiLongevityGenes-The_assigning_of_each_gene_as_pro-_or_anti-_longevity_related_genes_for_genes_with_the_information_available
Caption: Click here for additional data file

Paper: PMC5013011
